Gene lists read by software from the paper's tables and supplementary files (Rummagene). Names were converted to human gene symbols, whatever the organism studied; row order is not kept.

Genes (17): B3GAT1, CCR6, CD14, CD19, CD27, CD28, CD38, CD4, CD8A, CXCR3, CXCR5, FOXP3, ICOS, IL7R, NCAM1, TNFRSF10B, TNFRSF1B
Column: jciinsight-10-176811-s102.pdf-5-Table_S4_Figure_5_Figure_S6_Antibodies

Genes (637): ABCA1, ABCC1, ABCF1, ACTN1, ACTR3, ACYP2, ADAR, ADGRE5, ADNP2, ADPGK, AFF3, AFF4, AFTPH, AHR, AK5, AKAP13, ALG13, AMBRA1, ANKRD12, ANKRD28, ANKRD44, AP1G1, APOL6, ARHGAP12, ARID2, ARID4B, ARIH1, ARK2N, ARL15, ARPP19, ARRDC3, ASXL1, ATAD2, ATF6, ATF7IP2, ATG13, ATG5, ATM, ATP13A3, ATP2B1, ATXN1, ATXN2L, BBS9, BCAS2, BCAS3, BCKDHB, BCL11B, BICDL1, BIN2, BIRC3, BRAF, BSDC1, BTAF1, BTG1, BTG2, BTG3, C11orf58, C1GALT1, CALCOCO2, CAMK2D, CAMKMT, CAMTA1, CAND1, CASP8, CAST, CBFB, CCDC7, CCDC93, CCM2, CCND2, CCND3, CCNI, CCNK, CCNL1, CD247, CD2AP, CD44, CD55, CD69, CD74, CD83, CDC14A, CDC42, CDC42SE2, CDK17, CDKN1B, CDS2, CELF1, CELF2, CEMIP2, CENPC, CENPK, CEP95, CERS6, CHCHD2, CHD1, CHD4, CHD7, CIRSR, CLEC2B, CLK4, CMTM7, CMTM8, CNKSR2, CNOT6L, COMMD10, CORO7, COX6A1, CRTC3, CRY1, CSNK1G3, CYBA, CYCS, CYLD, DCP1A, DCTN4, DDHD1, DDX18, DDX21, DDX24, DDX5, DDX60, DDX60L, DENND11, DENND4A, DHRS3, DHX40, DHX9, DIS3, DISC1, DNAJA1, DNAJC1, DNAJC7, DOCK11, DPYD, DUSP1, DUSP16, DYRK1A, EDA, EEIG1, EFR3A, EHBP1, EIF1, EIF1B, EIF2AK2, EIF2AK3, EIF3H, EIF5, EIF5A, EIF5B, ELL2, ELOVL5, EML4, EMP3, ENO1, ENOSF1, EPSTI1, ERAP2, ERC1, ERO1B, ETF1, EZH2, EZR, FAM107B, FAM13A, FAM162A, FAM222B, FAM241A, FBXL17, FBXO11, FBXO34, FBXW11, FCMR, FKBP5, FMN1, FOXO3, FRS2, FRYL, FXR1, FYB1, G3BP2, GABPB1, GATAD2A, GBP2, GINM1, GNB1, GNB5, GNG2, GOLGA4, GOLGA8A, GOLGB1, GPBP1, GPR174, GPRIN3, GRAP2, GRK5, H1-10, H1-2, H3-3B, HBP1, HBS1L, HELB, HERC1, HERC4, HERC5, HIBADH, HIF1A, HIPK1, HIVEP1, HIVEP3, HLA-A, HLA-B, HLA-C, HLA-F, HNRNPC, HNRNPM, HOOK2, HSP90AA1, HSP90AB1, HSP90B1, HSPA5, HSPA8, HUWE1, IARS1, ICOS, ID2, IFI44, IFI44L, IFI6, IFIH1, IKZF1, IKZF3, IL27RA, IL32, IL4R, ILKAP, IMMP2L, INO80D, INPP4A, INPP4B, INPP5D, INTS6, INVS, IQCB1, IRF1, IRF2BP2, ISG15, ITGA6, ITPKB, ITSN2, JAK3, JMJD1C, JUN, JUNB, JUND, KANK1, KBTBD2, KCNQ5, KDM6A, KDM6B, KIAA1328, KIF20B, KLF3, KLF6, KLHL5, KMT2A, KMT2C, KMT2E, KRAS, KRR1, LAMP1, LDLRAD4, LEPROTL1, LPIN2, LRRC37B, LRRC8B, LTB, LY6E, MACO1, MALT1, MAML2, MAN1C1, MAP3K1, MAP3K2, MAP4, MAPK1IP1L, MAPK8IP3, MARF1, MBD5, METTL15, MGAT4A, MGAT5, MGMT, MORF4L2, MPP7, MRTFA, MSRA, MT-ATP6, MT-ATP8, MT-CO1, MT-CO2, MT-CO3, MT-CYB, MT-ND1, MT-ND2, MT-ND3, MT-ND4, MT-ND4L, MT-ND5, MT-ND6, MTFR1, MTMR6, MTR, MTREX, MX1, MX2, MYCBP2, N4BP1, NAA16, NAMPT, NAP1L1, NBEA, NDE1, NDEL1, NDFIP1, NDUFV2, NELL2, NFAT5, NFE2L2, NFKB1, NFKBIA, NFKBIZ, NOP58, NPAT, NUCB2, NUP153, NUP54, NUP58, NUP88, NUP98, ODF2L, OPTN, OSBPL8, OXSR1, P2RY10, PACS1, PAFAH1B1, PARP14, PBRM1, PCM1, PDCD4, PDE4B, PDE7A, PDIA3, PDXDC1, PELI1, PER1, PHF11, PHF14, PHF20L1, PIAS1, PIK3CA, PIK3R1, PIM1, PIM2, PIM3, PIP4K2A, PITPNB, PITPNC1, PNISR, PNPLA8, POLR2A, PPHLN1, PPIL4, PPM1A, PPM1B, PPM1K, PPP1CB, PPP1R15A, PPP1R15B, PPP1R16B, PPP2R2A, PPTC7, PRDM2, PRKCB, PRKCH, PRKCQ, PRKD3, PRKN, PRP4K, PRPF40A, PRRC2C, PSMB1, PSMB8, PSMB9, PSMD12, PSMD5, PTPN1, PTPN11, PTPN2, PTPN4, PTPN7, QKI, RAB11A, RAB1A, RAB21, RAB22A, RAB30, RAB7A, RAB8B, RALA, RANBP2, RAPGEF1, RAPGEF6, RASA3, RASGEF1B, RASGRF2, RASGRP1, RASSF3, RB1CC1, RBL1, RBL2, RBM27, RBM39, RBM8A, RCSD1, REL, RELB, RETREG1, RFC1, RGS1, RHOA, RHOH, RICTOR, RIF1, RIPOR2, RLF, RNASEK, RNF114, RNF125, RNF138, RNF19A, RNF213, RNF34, RNF38, RNMT, RORA, RPL28, RPLP1, RPS10, RPS26, RPS6KB1, RRAS2, RSRC2, RTCB, RUNX1, RUNX3, RYK, S100A4, SAMHD1, SAP30BP, SARNP, SBDS, SCAI, SCAPER, SCFD2, SCML4, SCYL2, SECISBP2, SEMA4D, SENP2, SENP5, SEPTIN2, SERINC5, SESN1, SF1, SF3B5, SFMBT1, SFPQ, SGTB, SH3RF3, SHOC2, SIK3, SIN3A, SIRAL2, SKAP1, SLC16A10, SLC16A7, SLC2A3, SLC71A1, SLC7A1, SLC9A8, SLC9A9, SMAD2, SMURF1, SNRPA1, SNRPB, SNRPG, SNW1, SNX9, SORL1, SP100, SP140L, SPAG9, SPATA13, SPPL2A, SQSTM1, SREBF2, SREK1, SRGN, SRSF10, SRSF4, SSBP2, ST3GAL1, STAG2, STAT1, STAT3, STAT4, STAU1, STAU2, STK17A, STK17B, STK38, STK39, STXBP3, STXBP5, SUB1, SUCLG2, SUCO, SUMF1, SVIL, SYNE2, SYTL3, TAB2, TAF4B, TAFA1, TAGAP, TAGLN2, TANK, TAPBP, TASOR2, TBC1D15, TBC1D23, TC2N, TDG, TET3, TFG, TGFBR2, TGS1, THEMIS, THOC1, TLE4, TM9SF3, TMEM50A, TMEM87A, TMF1, TNFAIP3, TNFSF8, TNIK, TNKS2, TNRC6A, TOP1, TP53BP2, TPK1, TRA2A, TRABD2A, TRAF1, TRAF3, TRAK2, TRERF1, TRIM22, TRPM7, TTC39B, TTC7A, TTN, TUBA1A, TXK, TXLNG, TXNDC11, TXNIP, UBALD2, UBAP1, UBC, UBE2B, UBE2E1, UBE2E2, UBE2G1, UBE2H, UBE2N, UBE4A, UBR3, UBR4, UBR5, UGCG, USP10, USP3, USP42, USP47, VEZT, VIM, VMP1, VPS13A, VPS13B, VPS8, VWA8, WAC, WDPCP, WDR48, WDR75, WHAMM, WWP1, XAF1, XPO1, XRN2, YAF2, YARS1, YES1, YME1L1, YTHDC1, YWHAE, ZBTB10, ZBTB11, ZBTB20, ZC3H15, ZC3H7A, ZEB1, ZFAND6, ZFC3H1, ZFP36, ZFP36L2, ZNF267, ZNF292, ZNF331, ZNF451, ZNF529, ZNF644, ZNF831
Column: jciinsight-10-176811-s107.xlsx-DEG_RNA_sc-DEGS_identified_in_10X_single_cell_nuclear_RNA_of_Naïve_CD4_T_cells

Genes (271): ABCA1, ABCC1, ABCF1, ACTN1, ACTR3, ADAR, ADGRE5, AFF3, AK5, AKAP13, ANKRD12, ANKRD28, ANKRD44, ARHGAP12, ARIH1, ARK2N, ARL15, ATF6, ATF7IP2, ATM, ATP13A3, ATP2B1, ATXN1, BBS9, BCL11B, BICDL1, BIN2, BIRC3, BTG1, C1GALT1, CAMK2D, CAMKMT, CASP8, CAST, CBFB, CCND2, CCND3, CD247, CD44, CD55, CD69, CD74, CD83, CDC14A, CDK17, CDKN1B, CENPK, CERS6, CHD1, CHD4, CHD7, CMTM8, COMMD10, COX6A1, CSNK1G3, CYBA, CYLD, DDHD1, DDX18, DDX21, DDX60, DDX60L, DENND4A, DHX9, DNAJA1, DUSP1, EDA, EIF1, EIF2AK2, EIF2AK3, ELL2, ELOVL5, EMP3, ENO1, ENOSF1, EPSTI1, ERC1, EZH2, EZR, FAM13A, FAM222B, FBXL17, FBXO34, FKBP5, FRYL, G3BP2, GATAD2A, GNG2, GOLGA8A, GPRIN3, GRK5, H1-10, H1-2, H3-3B, HBS1L, HERC1, HERC4, HERC5, HIPK1, HIVEP3, HLA-A, HLA-B, HLA-C, HLA-F, HNRNPM, HOOK2, HSP90AB1, IARS1, ICOS, ID2, IFI44, IFI44L, IFI6, IFIH1, IKZF3, IL27RA, IL32, IL4R, INPP4A, INPP4B, INPP5D, INTS6, IRF1, IRF2BP2, ISG15, ITGA6, ITPKB, ITSN2, JAK3, JMJD1C, JUN, JUNB, JUND, KCNQ5, KDM6B, KLF3, LDLRAD4, LTB, LY6E, MALT1, MAML2, MAN1C1, MAP3K1, MAP4, MBD5, MGAT4A, MTFR1, MX1, MX2, MYCBP2, NAMPT, NAP1L1, NDFIP1, NELL2, NFAT5, NFE2L2, NFKB1, NFKBIA, NFKBIZ, NOP58, OSBPL8, PACS1, PAFAH1B1, PBRM1, PDCD4, PDE7A, PDXDC1, PELI1, PER1, PIK3CA, PIM1, PIM3, PIP4K2A, PITPNC1, PPP1CB, PPP1R15A, PPP1R15B, PRDM2, PRKCB, PRKCQ, PSMB9, PTPN1, QKI, RAB11A, RAB21, RAB22A, RALA, RAPGEF1, RASA3, RBL2, RBM39, RELB, RGS1, RHOA, RHOH, RLF, RNASEK, RNF138, RNF19A, RNF213, RORA, RPS10, RPS26, RRAS2, RSRC2, RUNX1, RUNX3, SAMHD1, SCML4, SEMA4D, SERINC5, SH3RF3, SIN3A, SKAP1, SLC16A10, SLC71A1, SLC7A1, SNX9, SORL1, SP100, SPAG9, SQSTM1, SREBF2, SRGN, STAT1, STAT4, STAU2, STK17A, STK17B, STK38, STXBP5, SUB1, SYNE2, SYTL3, TAB2, TAGAP, TANK, TAPBP, TC2N, TGFBR2, THEMIS, TLE4, TNFAIP3, TNFSF8, TP53BP2, TRABD2A, TRAF1, TRAK2, TRERF1, TTN, TXNIP, UBALD2, UBC, UBE2E2, USP3, USP47, VIM, WDPCP, WDR48, WHAMM, XAF1, YARS1, YWHAE, ZBTB10, ZBTB20, ZC3H7A, ZEB1, ZFP36, ZFP36L2, ZNF267, ZNF331
Column: jciinsight-10-176811-s108.xlsx-PeakGeneLinks_uniqueToLupusCell-gene

Genes (133): ABCC1, ACTN1, ADGRE5, ADNP2, AFF3, AHR, AMBRA1, ARID4B, ARL15, ARRDC3, ATXN1, BBS9, BIN2, BTG2, CAMK2D, CD247, CD44, CDC14A, CDC42, CDC42SE2, CDK17, CERS6, CHD4, CHD7, CMTM7, CORO7, CYCS, CYLD, DDX5, DNAJA1, DNAJC7, DUSP1, DUSP16, DYRK1A, EEIG1, EIF1, EIF5B, EML4, ERC1, FAM107B, FAM13A, FBXO11, FMN1, FRYL, FXR1, GNB1, H1-2, H3-3B, HIF1A, HIVEP1, HNRNPM, HSP90B1, HUWE1, ICOS, ID2, IKZF1, IL27RA, INVS, IRF1, ITPKB, JUN, JUNB, JUND, KANK1, KDM6A, KLF6, KMT2A, KMT2C, LPIN2, LTB, MAN1C1, MAP3K1, MAP4, MAPK8IP3, MGAT4A, NAP1L1, NELL2, NFKB1, NFKBIA, PACS1, PDCD4, PITPNC1, POLR2A, PPP1CB, PPP1R15A, PPP1R16B, PRKCH, PRKCQ, RAB21, RBL1, RCSD1, RHOH, RNF19A, RNF213, RNMT, RPL28, RPS10, RPS26, RUNX1, RUNX3, S100A4, SAMHD1, SEMA4D, SENP5, SIK3, SIRAL2, SLC16A10, SLC2A3, SRSF10, ST3GAL1, STAU2, SUMF1, SYNE2, SYTL3, TAGAP, TAGLN2, TAPBP, TGFBR2, TNFAIP3, TNIK, TNKS2, TRABD2A, TRAF1, TUBA1A, UBALD2, UBC, UBR4, UGCG, USP47, VMP1, XRN2, ZNF331, ZNF831
Column: jciinsight-10-176811-s108.xlsx-PeakGeneLinks_uniqueToHealthy-gene

Genes (450): A1CF, ABCB4, ABITRAM, ACSL3, ACSM2A, ACSS1, ACVR1B, AHR, AKIRIN2, ALG10B, ALG5, ALOX5AP, ALPK1, ANKEF1, ANXA1, APC2, ARAP2, ARHGAP20, ARHGEF28, ARHGEF40, ARL4A, ASB15, ASCL5, ATL3, ATP6V0A4, ATP6V1G2, ATP7A, ATRN, B3GNT2, B4GALT2, B9D2, BAG4, BARD1, BBIP1, BCL10, BCORL1, BEX2, BLVRA, BORCS5, BRSK2, BTG3, C14orf180, C18orf21, C6orf62, CA9, CAMSAP1, CAND1, CATSPERG, CCDC187, CCDC59, CD276, CD33, CD44, CD69, CD96, CDC14A, CDC7, CDK17, CDKN1A, CDR2L, CDV3, CENPE, CEP131, CFAP45, CFAP73, CFTR, CHD1L, CHIT1, CHRNB3, CHUK, CIMAP3, CLTB, CMC4, CMTM6, CMTM8, CMYA5, CNOT6, COLQ, COPG2, CORO2A, CPLANE1, CPNE4, CREB3L3, CREBL2, CRYL1, CTDSP2, CTNNA1, CTR9, CUEDC2, CYB5D1, CYCS, CYP17A1, CYP27A1, DAB1, DCAF17, DCLRE1B, DDI2, DDIT3, DGCR6L, DHFR2, DIS3, DLC1, DLG4, DNAAF9, DNAJB11, DNAJB13, DNAJB4, DNAJC12, DNM3, DOCK10, DPH3, DSC1, DTL, DTX3, DUSP10, DYNC2H1, EFHD2, EFNA4, EFNB2, EGR3, ELMO1, EMC7, EOGT, EPS8L3, ERCC6L, EVA1A, EXPH5, EXT1, EYA2, F12, F2R, FAM209A, FAM222A, FANCG, FBXL3, FLVCR1, FPR1, FRMD6, GABARAPL1, GASK1A, GBGT1, GCGR, GCNT3, GDAP2, GFRA1, GHRL, GINM1, GLUD1, GMNN, GNG5, GNRH1, GOLPH3, GORAB, GPR18, GPR55, GRHL1, GRIA1, GRIA2, GRK4, GTF2B, GTF2H1, H2BC15, H2BC5, HACD1, HACD4, HDX, HELZ, HES1, HLA-DRB1, HMGB3, HMMR, HS3ST3B1, HSD17B3, IDS, IGBP1, IL12A, IL17B, IL17D, IL23A, INPP1, INSL3, IQANK1, IQCF3, IRAK1BP1, IRF8, IRGQ, ITGA7, JOSD1, JUND, KCMF1, KCNMB4, KCTD10, KDELR3, KDF1, KIAA0408, KIF15, KLF12, KLHDC8B, KLHL17, KLHL28, KPNA6, KPTN, KRTAP12-3, LAMTOR3, LATS1, LCMT2, LCORL, LETM1, LETM2, LIN52, LMNB1, LMNTD2, LPAR3, LPXN, LRAT, LRFN5, LRP1B, LRRC2, LRRC42, LTN1, LYAR, LYSMD3, MAIP1, MAMSTR, MAP3K11, MAP7, MAPK1IP1L, MARCHF5, MASP2, MATN2, MBIP, MCOLN2, MED19, MESP1, MEX3C, MFN1, MIMS2, MINDY4, MOCS2, MPV17L2, MPZL3, MRM1, MTHFD2, MTMR9, MXD4, MYLIP, MYOM1, NAB1, NABP2, NAF1, NAT1, NATD1, NDUFA10, NECTIN1, NEDD9, NEK3, NFIA, NFKBIA, NFKBIE, NHSL3, NIBAN2, NINL, NKD1, NLRC4, NME9, NOL9, NPIPA3, NR1D2, NT5C2, NTNG1, OAS3, OPA3, OR2L3, OR5H1, OSGIN2, OVCH1, OVOL1, OXA1L, PACSIN1, PADI6, PANK1, PARP10, PCSK7, PDE1A, PDPN, PDS5A, PDZD11, PER1, PEX6, PHF12, PHF5A, PIAS2, PIGX, PIK3CD, PITPNA, PM20D1, PMAIP1, POMP, PPM1A, PPME1, PPP1R27, PRELID3B, PRKCE, PRKD1, PRKN, PRLR, PRXL2C, PSMD14, PSPH, PTAFR, PTBP3, PTPRQ, PUF60, PUM2, PXMP4, RAB22A, RAB2B, RAB5A, RAD21, RAG1, RANBP2, RAP2A, RASSF3, RBM7, RCAN3, RECK, RETREG1, RGPD8, RLIG1, RMND5A, RNF144A, RNF175, RNH1, RPP25L, RSBN1L, RSL24D1, RSPH3, RYBP, S1PR2, SAMD1, SAMHD1, SAMTOR, SAP30, SCARF1, SEC22B, SEMA6C, SEPTIN4, SERPINA3, SESN1, SETD7, SF3B4, SGK1, SGPL1, SGTB, SIRT4, SKA3, SLC17A5, SLC23A3, SLC25A15, SLC25A43, SLC26A7, SLC31A2, SLC35F4, SLC44A4, SLFNL1, SMAD7, SNX24, SOCS6, SOD1, SPATA31A7, SPCS1, SPDEF, SPDYA, SPTBN2, STIP1, STXBP4, SUCLG1, SUGP2, SULT1A4, TADA1, TANK, TBC1D16, TDRD6, TEC, TEX29, TGM4, THNSL1, TMEM121B, TMEM245, TMEM38B, TNFRSF1A, TNNC1, TOMM22, TP53AIP1, TP53I3, TP53INP2, TRAF4, TRAFD1, TRIM45, TRIM9, TSHZ1, TSNAX, TSPAN33, TTC23L, TTC9B, TTLL1, TUFT1, UACA, UBE2L3, UBE2Q1, UBN2, UBOX5, UBR2, UBXN7, UNC13A, USP12, USP31, USP44, USP47, VCP, VPS26A, VPS37B, WDR43, WHAMM, WRN, WWC3, XPO7, YEATS4, YPEL4, YPEL5, ZBTB10, ZBTB4, ZBTB41, ZDBF2, ZFYVE26, ZMAT2, ZMAT3, ZNF136, ZNF213, ZNF25, ZNF318, ZNF334, ZNF555, ZNF627, ZNF630, ZNF639, ZNF654, ZNF687, ZNF791, ZSCAN9
Column: jciinsight-10-176811-s109.xlsx-Sheet1-Genes

Paper: PMC11948580
